Paper: PMC9835232
Gene lists read by software from the paper's tables and supplementary files (Rummagene). Names were converted to human gene symbols, whatever the organism studied; row order is not kept.

Column: 12964_2022_1001_MOESM13_ESM.xlsx-Sheet1-Unnamed_9
Caption: were predicted be regulated by TBP (Additional file 6: Fig. S5B and Additional file **12**)  Additional file 12: Table S3. TBP specific target genes identified by ATAC-seq analysis
Genes (15): ACSM5, CAVIN1, CDKN1A, COL13A1, ELOVL1, FSD2, GPI, IER3, KLF4, MYBPHL, RRAD, SH3BGR, TNNI2, TPM1, WHAMM
